Paper: PMC4701976
Source: Rummagene, which extracts columns of genes from supplementary tables. Genes are given as human symbols even where the study used another organism, and not in the table's order.

Column: supp_gad.267757.115_Table_S1.xlsx-page1-Gene
Caption: Supplemental Material
Genes (918): DPYSL5, SEL1L3, RFTN1, SOX13, FXYD3, TTC9, CDH23, GATA5, GNE, AMACR, TINCR, TIMP3, PARVG, GKAP1, WNT10A, DMBX1, TCN1, TPPP3, SPRR2D, PNMT, SLIT2, DGAT2, ACTBL2, UNC13A, RAP1GAP2, DTNA, NEURL1, HES4, ADAM12, KREMEN2, MSLN, WSCD1, HAS2, RXRG, TP53I11, KCNQ2, NMU, CCDC184, BEND4, CDHR1, CORO2A, FN1, NEBL, KLHL29, CGNL1, SLC25A23, CRABP2, MYO7A, THBS1, PDLIM1, PLXNA3, ARHGEF3, F3, VAT1L, FGFBP2, RASA4, DIRAS1, DSC2, CGN, CDC42EP1, PCDH20, LFNG, PRXL2B, GATA3, AIM2, TMEM63C, COL22A1, BOK, RUNX2, MSI1, HRH1, ATP1A3, WNK2, GRTP1, CPNE2, ZNF114, CNIH2, IGF2, ST3GAL5, PAGE1, SHF, FAM171A2, GMPR, CHRNA9, HSPA12A, PTH1R, MYO15B, ELAVL2, CPE, PGCKA1, TJP2, PLCG2, TNFRSF11B, ROBO2, STC1, POU3F1, SLC26A2, GLI3, RCOR2, FSTL1, MATN3, TMEM130, SHANK3, LGI2, NUDT14, TNNT1, WNT11, ANGPTL2, IFITM10, SLC43A2, FST, INAFM1, STX7, ADAM11, PIANP, PTPRO, CLEC11A, NPTXR, COL27A1, MICAL2, FCHO1, ADM2, RTN4RL1, SCN4B, MERTK, SGMS2, ADAMTSL4, MAN1C1, OLFML2A, EMP1, SUSD5, TLE2, KREMEN1, NGEF, PAQR5, CACNA1C, BHLHE40, TMEM255B, PLAT, CXCL1, NUP210, KIRREL2, CPNE7, IL4R, ATP2A3, SCN1B, SNCA, MAOB, RIPOR2, MXRA7, FGD5, VSTM2L, COL5A2, TMEM119, PIK3C2B, ACSM3, GRID1, HCN1, IL17RD, FUOM, GRAMD2B, TMEM54, ID3, TLE3, LARGE2, CACNA2D3, SHC2, LAMA5, GLIS2, STX1A, GJB1, ADORA1, SYT12, CADM3, ADAMTS2, ARHGAP15, MYRF, PCDHA2, FAM131C, ENPP2, PDGFD, F12, FLRT2, DSC3, ASIC1, FAM20A, APOD, PCSK6, CHRM1, DUSP15, VASH2, CNTNAP3, NRCAM, APLP2, CAPS, KCNH3, EPHB2, CYP2U1, SLC1A3, FOXF1, PAG1, ADAMTS15, AKR1C1, PRRX2, IRS4, ARHGEF16, GPR137C, NAP1L3, ELFN1, CYB5R2, KLF11, TUBB2B, NPTX2, ACE, IGFBP3, IQSEC1, SERPINA1, TSPAN9, CX3CL1, MYLK, FLT1, RYR1, TTYH2, ACSL6, ADAMTSL5, CD55, JUP, SNED1, PDIA5, TMEM98, PTPRD, ZNF177, IL11, ARPP21, EFNB1, CLMB, HLX, CLEC3B, NOVA2, IGFBPL1, CRLF1, COL13A1, CALB2, EFEMP1, ABCA6, NYNRIN, ELF4, A2M, SYT7, SVEP1, CXCL16, HS6ST3, NEUROG2, PGK1, ATP2B2, EGFL7, ARC, PALM, SDK2, OGDHL, ACAN, SMAD7, LDAF1, SCIN, NFASC, ITGA11, ADAMTS6, STXBP6, FABP7, HMGN5, TFAP2A, DYSF, ST8SIA4, DAGLA, SHANK1, GFPT2, MAMLD1, FGFRL1, GALNT18, TAL1, ARHGDIG, PODXL, CCDC88C, EFHD1, PDE9A, TMEM145, TCF7L1, TSPAN33, SYT3, CTXN1, SEMA3D, DOC2A, PROCR, CYP26A1, XG, KCNN1, NRXN2, TCF7, RBM11, PTPRR, NTN1, DTX1, RTN4RL2, FAM43A, GLDC, BMI1, ANK1, NPDC1, NECTIN1, CAMK2N2, RBPMS2, CEBPA, HDX, S1PR3, MLXIPL, EFEMP2, EGFR, NALF1, MT2A, BDKRB2, ABCC8, SLC16A3, NR0B1, NTF4, TUBA8, EIF3CL, FAM135B, SFRP5, SPOCD1, EPB41L4B, NEURL1B, KCNK6, RORB, NPAS1, LAMC3, PALM3, RASAL1, RHBDL3, GALNT16, APOC1, MYH14, STMN3, HCN2, EML5, MYL9, MEGF11, CITED2, TRPM8, PLEKHH2, CFI, FXYD6, GSC, SEPTIN5, ZNF469, SRRM3, PCSK5, RBP4, SAMD9L, NTRK3, A4GALT, EGR3, PDZRN3, VWA1, C1R, SACK1H, TUB, ABTB3, KALRN, DNAH9, IRF5, LHX8, LTBP1, CREB5, LRRC17, MTSS1, TMEM59L, KCNMA1, SIPA1L2, GAS6, TMEM38A, STAC, NSG1, HAPLN1, L1CAM, AZGP1, SSTR5, EDARADD, DMRT2, LRRC8C, LPL, SDK1, MYO1D, ELOVL2, GAP43, ERO1B, MLC1, NES, CEND1, KCNC4, COL9A2, MAST1, CHN2, C3orf80, BCL7A, SNAI1, RGS4, ROR2, PLEKHA6, HLA-B, CA12, TNFRSF1B, GATA2, HPSE, PDGFRA, ASS1, RASGEF1C, MYCN, SAMD14, PARM1, SPINT1, CACNA1E, SDC2, TNFRSF11A, CTSH, TGFBI, FLI1, SLC12A7, TRABD2A, CCR10, CDH11, GRIN2D, PRSS33, PPM1J, TSPAN11, SLC7A10, MLPH, LYZ, FREM1, GAGE2A, FAIM2, AEBP1, GLB1L2, HAPLN3, WNT6, CRMP1, P4HA2, JAZF1, TIMP1, KDELR3, COL12A1, ADGRB1, PCK1, PLCB2, C14orf132, RASSF5, CORO2B, HDAC11, PRAG1, FGFR3, IL27RA, BMP2, EVA1A, SLC20A1, CRISPLD2, NRGN, ODC1, SMARCD3, GALNT12, ABLIM1, SYN3, PTGES, WNT5B, C1QL1, SORCS1, ADD2, DCHS1, GPRIN1, METRNL, VASN, KCNH2, SLC4A3, KCNF1, NETO1, LHX6, DLX3, PTPN7, MEIS3, VSIR, RGS5, APOE, KAZN, FSTL3, KCNIP3, PITPNM3, SLC5A3, DRD2, EEF1A2, PRKCE, TUBB4A, TMC6, ATP10B, VIT, FAM20C, SCN5A, ZNF853, PLPP4, EDIL3, NKD1, LLGL2, ATP8A2, TMEM150C, PXDN, MGLL, CYP26B1, WNT5A, CKMT1A, PCOLCE2, COL5A1, ABI3BP, DMTN, NRN1, ADGRE2, DLX2, PLXNA2, PAPPA, NOD2, SOX18, GJA3, MGP, CTSK, MDGA1, B3GAT1, GLI2, RXRA, CKB, FNDC10, ADAMTS9, ICAM5, DPYSL3, OLFM2, OBSCN, MDFI, KIF1A, IGFBP7, COLEC12, SNCB, NECAB2, TNFSF12, CTDSPL, MAP1B, ACTL8, PTGS1, CACNA1D, IGSF8, GABRG2, COL6A2, FIBCD1, KCNJ2, ID4, ISLR, BAALC, PITX1, CACNB4, B4GALNT3, NXN, NPR1, THSD4, RADIL, RAB37, SHE, BGN, HTRA3, ACP3, TNFRSF8, GAL, ELFN2, DACT1, ZNF208, BOC, PDE4B, DIPK1B, RCAN2, NALF2, HMX3, GPRC5C, DSP, DAB2IP, TMEM255A, SLC35F1, GRIP2, ADAMTS10, LTBP4, JAG2, FGFR4, LMF1, HAPLN4, ID1, SPRY3, ITGA7, RADX, CA5B, HOXB9, CXCL8, BCORL1, REEP6, C11orf96, ZNF257, ADAM23, ALX4, GNAZ, SCARA5, RCN3, SLC38A3, TAFA3, BCL2A1, HTRA1, RASGRP2, PMEPA1, ATP6V0A4, BMP7, COMP, RNF125, CLU, RASL12, ACVR1C, TF, SORBS2, FBXL16, CHST15, WWC1, RHOU, SEPTIN3, SMAD9, SERPINE1, SOX2, SEMA3A, CACHD1, AKR1C2, MAPK11, TMEM158, NPTX1, EPAS1, RTL5, AGAP2, HES2, P3H2, EMILIN3, CIB2, CHST7, CYP2S1, VLDLR, KHK, SELENOM, B4GALT6, ANKH, GLIS1, CASKIN1, VANGL2, PPP2R2C, UNC5B, EBF1, DMKN, SHTN1, MDK, TPM1, CLDN1, OPLAH, COL1A1, SORCS2, CDH3, FOXD3, ACSL1, KIF26A, ITGA2, PLAC8, LINGO1, ID2, EFNA3, MEGF10, NNMT, FOXC2, RNF175, SEPTIN4, PTP4A3, TMOD1, KIAA0040, PDE5A, RAB31, SH2D1B, ZNF385D, GLUL, SPARC, ARHGAP45, GJB3, AKR1C3, LYPD1, NTM, LARGE1, KIF5C, COBL, PKNOX2, GNAS, KCNC3, HKDC1, C1QL4, CACNA1H, CHST2, NALCN, WNT10B, STX1B, ATOH8, PLK2, JAKMIP2, FBLN1, SRCIN1, APLN, BEX4, PIEZO2, RAB27B, SAMD11, FGFR1, GABRE, TBC1D30, NXPH4, TTC28, ATP10A, ZIC5, CFH, EPHA4, COPZ2, MMP15, BMP6, SECTM1, FBXL7, FBLN5, NTSR1, ATXN1, PTPRU, CYTL1, EBF4, ADRA2A, ADAP1, LINGO3, AREG, KIAA1755, TRPM4, P2RX4, EMID1, RASD2, USP2, COL6A3, CPZ, DKK3, IL2RB, NFIA, COL26A1, RAPGEF4, STEAP3, PIK3AP1, NKD2, SHISAL1, LMX1B, PDGFA, LRP3, LBH, HHIP, CDCP1, NUAK1, BATF3, ABCA2, PDE10A, INHBB, FAM86B1, RALGPS1, SOCS3, SOX8, NAV2, VCAN, SLC66A3, ARPIN-AP3S2, LUM, MICOS10-NBL1, NEK3, JPH4, SERINC2, SEMA6A, STRA6, IGF2BP1, SYNJ2, MYO10, PLA2G7, RAB11FIP4, CACNG7, NOTUM, WFS1, ALK, COL8A2, PSD, FHL1, SCUBE3, WASF3, RAB3B, PIR, MGAT3, PTPRN, ANKRD29, INHBA, DAAM2, PRELID3B, BARX1, CEMIP, CEACAM1, MEGF6, CRELD2, GPRC5B, SLC14A1, MAGED2, RAP1GAP, C2CD4C, PLCL2, CDC42EP5, SCARA3, LMO7, TGFBR2, LMTK1, TTPA, SULF1, PRR5, EFNB3, GCA, MAGED4B, RGS16, MRPS6, TNS1, LAD1, NTRK1, CPED1, GLT8D2, ITIH6, CCDC181, HPCAL4, DUSP9, ADGRV1, COL15A1, IFITM2, CHD5, ATP8B3, GRAMD1B, PDZD4, IL7R, LYNX1, STK32C, COL18A1, SLC6A9, TCF15, RTN1, SEMA3F, BCAM, RBP7, TUBB1, NBL1, TOX2, GABRG1, ARRB1, ADGRB2, FLRT1, SLC29A3, EIF4E3, ITGB4, AFF2, OSMR, LAMA3, CYFIP2, CXXC5, APLP1, GLIPR2, DKK1, C1QTNF6, CD82, ST8SIA5, NTNG2, BRSK2, KRT6B, SLC2A6, PODXL2, CDH15, TMEM154, DLX4, MCF2L, ELMOD1, EFNA2, HLA-DOA, KIRREL3, CAPN5, ABCC2, MN1, ADAMTS7, TLCD3B, ABCB4, TRPA1, NID2, PALD1, RASSF2, CARMIL2, NEO1, PTPRE, SARDH, CDH10, TSHZ2, PDE2A, SNAI2, CAMK2N1, FMNL1, TSPAN18, SLC29A4, CFD, TRIM51, TAC1

Column: supp_gad.267757.115_Table_S2.xlsx-Sheet1-Gene
Caption: Supplemental Material
Genes (119): FLRT2, P3H2, MYL9, SECTM1, GFPT2, TGFB1, TMEM158, CLU, MYLK, EML1, CDH11, SLIT2, CPE, EPHA4, RAB31, NFASC, RAB3B, PXDN, WNT5B, NPTX1, GLT8D2, CXCL1, PIR, ABI3BP, AKR1C1, NPTX2, PCSK5, MEF2C, AKR1C2, PAPPA, EDIL3, GPC1, FSTL1, ITGA2, COL6A2, STC1, CFH, SLC14A1, EFEMP2, FST, TGFBR2, NUAK1, F3, THBS1, ENPP2, SULF1, RXRG, ID3, CSF1, ID1, ASS1, NID2, BMP2, COL5A2, TGFBI, TNFRSF11B, COL1A1, LMO7, PROCR, FXYD3, FOXF1, MT2A, GAS6, EFEMP1, GLI2, CEMIP, TPM1, FABP7, PDGFRA, ST8SIA5, CRISPLD2, EGFR, TCN1, ATP6V0A4, IGFBP3, KCNMA1, STX7, CD82, LTBP1, STEAP3, IL11, DPYSL3, TMEM255A, MGLL, LRRC17, MMP2, EPAS1, SNED1, MAP1B, SORBS2, SERPINE1, ADAM12, ELF4, AKR1C3, PDLIM1, PDGFA, CA12, SLC16A3, COL5A1, FHL1, WNT5A, COL6A3, INHBA, CDC42EP1, IGFBP7, OSMR, IL4R, COLEC12, NNMT, CXCL8, IFITM2, MICAL2, RFTN1, ABCC2, COL15A1, DKK1, DKK3, COL13A1, PODXL
